Source: Rummagene, which extracts columns of genes from supplementary tables. Genes are given as human symbols even where the study used another organism, and not in the table's order.

Genes (6): PTGS2, TNF, GAPDH, IL6, SOD1, HMOX1
Column: foods-12-03836.nxml--Gene
Caption: expression levels were measured using the ΔΔCt method. The primer sequences are listed in **Table 2**  Primer sequence for RT-qPCRGAPDHRTNF-aIL-6IL-1BCOX-2Nrf2HO-1NQO-1SOD1

Paper: PMC10606128
